Gene lists read by software from the paper's tables and supplementary files (Rummagene). Names were converted to human gene symbols, whatever the organism studied; row order is not kept.

Genes (5): CHRM2, CHRM3, CHRM4, CHRM5, FUT1
Column: fpsyg-13-935822.nxml--Hypo

Paper: PMC9251502
